Paper: PMC5541786
Gene lists read by software from the paper's tables and supplementary files (Rummagene). Names were converted to human gene symbols, whatever the organism studied; row order is not kept.

Column: BMRI2017-3680305.nxml--Gene
Caption: genes were upregulated and 2 genes were downregulated (≥2-fold), which is also summarized in **Table 1**  Upregulated HOX genes (≥2-fold change) in LSCC samples relative to noncancerous samples tested by microarray analysisHOXA9HOXC5HOXD4HOXD1HOXB13HOXA5HOXC10HOXC6HOXB7HOXB9HOXA7HOXC11HOXA10HOXD13HOXC8
Genes (15): HOXA10 HOXA5 HOXA7 HOXA9 HOXB13 HOXB7 HOXB9 HOXC10 HOXC11 HOXC5 HOXC6 HOXC8 HOXD1 HOXD13 HOXD4
